Paper: PMC9243386
Source: Rummagene, which extracts columns of genes from supplementary tables. Genes are given as human symbols even where the study used another organism, and not in the table's order.

Column: fgene-13-909245.nxml--Gene
Caption: results, and finally identified 9 genes and corresponding coefficients to construct the risk model (**Table 2**)  Prognostic genes generated by LASSO Cox analysisSLC25A5RBCK1CHMP2BBIDCHMP6CHMP7RIPK3MAPK9TERT
Genes (9): MAPK9, CHMP6, RIPK3, SLC25A5, CHMP2B, CHMP7, TERT, RBCK1, BID

Column: Table1.DOCX-0-Genes
Caption: Click here for additional data file
Genes (204): IFNAR2, IFNA17, IPMK, VPS4B, BCL2L11, PYGB, SIRT3, TICAM1, CHMP4A, FTH1, BRAF, BID, FLT3, CASP8, IL33, CHMP7, MPG, BAX, CD40, IFNA7, PLA2G4A, CHMP5, TRPM7, SPATA2L, IFNA5, PLA2G4E, CDKN2A, HSP90AA1, SLC25A31, TNFRSF21, H2AC16, MAPK8, IFNA6, STAT6, H2AX, PPIA, IFNA2, H2AC14, AIFM1, CAMK2D, HMGB1, FAS, DIABLO, IFNA1, IFNA21, IFNB1, FASLG, SHARPIN, HSP90AB1, TNFSF10, SPATA2, CHMP3, H2AC20, JMJD7-PLA2G4B, H2AC8, PLA2G4C, HSPA4, CAMK2B, RBCK1, ID1, TSC1, H2AC17, MAP3K7, IDH2, RIGI, H2AC13, PYCARD, BCL2, GATA3, FAF1, MAPK9, HAT1, H2AC21, GLUL, GLUD2, TLR4, CHMP4B, CHMP1B, CAMK2G, FTL, HDAC9, USP22, JAK1, H2AJ, MYCN, H2AC11, SIRT2, PPID, STAT5A, H2AC7, BIRC2, TERT, IDH1, TNFAIP3, ALOX15, RNF31, H2AC19, CHMP6, CHMP2B, MLKL, EGFR, VDAC2, MACROH2A1, CHMP2A, IFNGR2, VPS4A, EIF2AK2, TICAM2, USP21, JAK3, PANX1, H2AC12, IFNGR1, PGAM5, TRIM11, PLA2G4B, STAT2, IFNA4, SIRT1, H2AB2, PLK1, IL1B, PLA2G4D, TNFRSF10B, STAT4, H2AC4, TNFRSF1B, RIPK1, H2AC6, AXL, APP, RNF103-CHMP3, CASP1, CYBB, PYGM, DNMT1, ATRX, BACH2, RIPK3, JAK2, H2AC18, CAPN2, BIRC3, LEF1, IRF9, MACROH2A2, IFNA8, H2AC15, IFNA14, CFLAR, FADD, ITPK1, IFNG, TRAF5, STAT5B, SLC39A7, IFNA10, TNFRSF1A, SLC25A6, CHMP4C, IFNA16, STAT3, IFNA13, VDAC1, PLA2G4F, H2AC1, VDAC3, H2AZ2, CYLD, MAPK10, PARP1, ZBP1, H2AC25, IL1A, ALK, DNM1L, TRAF2, H2AZ1, OTULIN, CAPN1, CHMP1A, SLC25A5, TYK2, GLUD1, CAMK2A, SMPD1, TLR3, SQSTM1, KLF9, TNF, SLC25A4, MYC, TARDBP, TNFRSF10A, BNIP3, H2AB3, STUB1, IFNAR1, NLRP3, H2AB1, PYGL, STAT1, TRADD, XIAP
